Paper: PMC9562863
Source: Rummagene, which extracts columns of genes from supplementary tables. Genes are given as human symbols even where the study used another organism, and not in the table's order.

Column: cancers-14-04810.nxml--Unnamed_0
Genes (8): CDK4, CDKN2A, EGFR, MDM2, NFKBIA, PDGFRA, PTEN, TP53
